Gene lists read by software from the paper's tables and supplementary files (Rummagene). Names were converted to human gene symbols, whatever the organism studied; row order is not kept.

Genes (351): ACAA2, ACOT7, ACSL3, ACTL6A, AHCY, AHSA1, AIMP2, ALDH7A1, ANLN, ANP32E, AOPEP, APOO, ASPM, ATAD2, ATF4, ATP1A1, ATP5F1B, ATP5MC3, AURKA, AURKAIP1, AURKB, B9D1, BAG3, BMP7, BMS1, BRCA2, BTG1, BUB1, BUB1B, BUD23, BZW1, CACYBP, CALM3, CBX5, CCDC18, CCDC34, CCNB2, CCND1, CCT2, CCT7, CDC34, CDCA2, CDCA3, CDCA8, CDV3, CENPE, CENPF, CENPK, CENPN, CENPW, CHD4, CIAPIN1, CKAP2, CKAP5, CKB, CLDN1, CLSPN, CMTM8, CNBP, COPS3, COQ7, CUX1, CYC1, CYP51A1, DBF4, DBI, DDX18, DDX39A, DDX46, DEK, DEPDC1B, DHX29, DIAPH3, DKC1, DLGAP5, DLX2, DNAJC2, DNAJC21, DNAJC9, DNMT1, DNTTIP2, DPP4, DTYMK, E2F8, EBNA1BP2, ECT2, EEF1E1, EFNB1, EIF1AX, EIF2S1, EIF2S3B, EIF3A, EIF4A1, EIF4G1, EIF4G2, EIF5, EIF5B, ELOC, EMG1, EPRS1, EXOSC4, EXOSC8, EZH2, EZR, FBL, FBXO5, FDPS, FKBP4, GATA3, GJA1, GNMT, GOT2, GPNMB, GPX1, GSPT1, GTF2F2, GTPBP4, H1-0, H1-2, H1-3, H1-4, H1-5, H2AC20, H2AJ, H2AZ1, H2AZ2, HDAC1, HDGF, HELLS, HJURP, HMGCR, HMMR, HNRNPA2B1, HNRNPAB, HNRNPD, HNRNPM, HNRNPU, HOXC13, HSCB, HSP90AA1, HSP90AB1, HSPA14, HSPA5, HSPA6, HSPA8, HSPB8, HSPD1, HSPH1, ID1, ID3, IDI1, IQGAP2, ISYNA1, JAG1, JAG2, KIF11, KIF15, KIF20B, KIF21A, KIF22, KIF23, KIF4A, KIFC1, KITLG, KLF13, KMT5A, KNL1, KRT35, KRTCAP3, LARP1B, LBR, LEF1, LHX2, LIG1, LMNB1, LSM7, LUC7L, LYAR, MBD2, MCM5, MCM7, MDH2, MIF, MIS18BP1, MKKS, MND1, MRPL11, MRPL16, MRPL39, MRPL55, MRPS11, MRPS25, MSX1, MT2A, MT3, MTCH2, MVK, MYCN, NAA10, NAA15, NAA38, NASP, NAXE, NCAPG, NCAPG2, NDC80, NDE1, NDUFA10, NDUFA12, NDUFB10, NDUFB9, NDUFS3, NDUFS7, NDUFV1, NEK2, NIFK, NME1, NME2, NOL7, NOLC1, NOP56, NOP58, NPTX2, NSMCE4A, NT5C, NUF2, NUP210, NUP37, NUP50, NUSAP1, OAZ1, OIP5, PABPN1, PAWR, PGP, PHAX, PHB2, PHGDH, POLR2F, PPA1, PPM1G, PRC1, PRKAR1A, PRRC2C, PRRG4, PSMA3, PSMA4, PSMA5, PSMA7, PSMB1, PSMB2, PSMB3, PSMB4, PSMC5, PSMD1, PSMD2, PSMD7, PSMD8, PSRC1, PTBP1, RACGAP1, RAD21, RANBP1, RBBP8, RBM8A, RCC2, REEP4, REX1BD, RFC4, RHNO1, RHOV, RNASEH2C, RND3, ROCK1, RPL26L1, RPL8, RRM1, RUVBL1, RUVBL2, SAE1, SAP30, SELENBP1, SERBP1, SF3B2, SFPQ, SGO1, SIVA1, SKA1, SLC25A33, SLC25A5, SLC30A1, SLC35G1, SLC39A10, SLC3A2, SLTM, SMARCA4, SMARCC1, SMC1A, SMC2, SMC3, SMC4, SNRNP40, SNRPA1, SNRPB, SNRPD1, SPC24, SPC25, SRPK1, SRRM1, SRRM2, SRRT, SRSF7, SSRP1, STK17A, SUGT1, SUPT16H, SUZ12, SYNCRIP, TALDO1, TCOF1, TCP1, TFAP2A, THRAP3, THUMPD3, TKT, TMPO, TOP2A, TPR, TPX2, TRIP13, TUBA1B, TUBA4A, TUBB4B, TXNDC17, U2AF1, UBA2, UBB, UBE2S, UHRF1, UQCRC1, UQCRQ, USP1, UTP18, VDAC1, VPS36, VRK1, WDR43, XRN2, YBX3, ZNF326, ZNF750
Column: mmc1.xlsx-Sheet_3-Sheet_3_Cluster_2-specifc_DEGs
Caption: Supplementary Table S1All cluster-specific DEGs

Genes (291): AASDHPPT, ABCE1, ABCF1, ABHD11, ACAA2, ACADVL, ACOT7, ACOT8, AHCY, ALOX15B, ANAPC2, ANAPC5, AOPEP, AP2S1, APOO, ASCC2, ASCC3, ASS1, ATAD2B, ATP5F1B, ATP5IF1, ATP6V1H, B9D1, BAG3, BAMBI, BCS1L, BMP4, BTG3, BUD31, BZW1, C11orf71, C2orf76, CA2, CCND1, CCT2, CCT7, CD82, CDC34, CIAPIN1, CKB, CLTB, CNDP2, COMMD4, COX5B, COX6B1, CPEB2, CRYBG1, CTTNBP2, CUTA, CYC1, CYFIP1, CYP4F22, CYRIA, DAPL1, DBI, DCTN6, DENR, DESI2, DHX29, DNAJC2, DNAJC21, DOHH, DSC3, DSG4, DSP, ECPAS, EDF1, EEF1E1, EFHD1, EIF1AX, EIF2B3, EIF2S1, EIF2S3B, EIF3A, EIF3I, EIF3L, EIF4A1, EIF4E2, EIF4G2, EIF5, ELOC, EMC4, EMC7, EMP2, ENDOD1, ENGASE, EPRS1, ETFA, ETFB, ETFDH, EXOSC4, EZR, FAF1, FAM222A, FARSB, FDPS, FIBP, GAMT, GAN, GATM, GBGT1, GET4, GHITM, GJA1, GNMT, GPNMB, GPRC5D, GSDMA, GSPT1, GTF2F2, GTPBP4, H2AJ, HAGH, HEBP2, HEPHL1, HIKESHI, HMGCS1, HOXC13, HPRT1, HS3ST2, HSD17B10, HSD17B14, HSDL2, HSP90AB1, HSPA14, HSPA6, HSPB8, HSPH1, ID1, ID3, IDI1, IMPDH1, ITM2B, JAG1, KCNK7, KIF21A, KITLG, KLC3, KMT5A, KRT35, KRT84, KRT85, LAMP2, LAMTOR2, LAP3, LBR, LEF1, LGALS3, LRRC42, LY6G6D, LYPLAL1, MAP7, MBD2, MDH2, MGST1, MGST3, MIOX, MRPL11, MRPL16, MRPL19, MRPL41, MRPS21, MRPS24, MRPS25, MSX1, MT4, MTCH2, MVK, NAA10, NAA15, NDUFA10, NDUFA6, NDUFB10, NDUFB2, NDUFB5, NDUFB7, NDUFB9, NDUFS7, NDUFV1, NFE2L3, NIBAN1, NIFK, NIPAL3, NME1, NME2, NOLC1, NOP56, NSUN2, NUB1, NUDT5, OAZ1, PARK7, PAWR, PCDH7, PCSK1, PDCD4, PDZK1IP1, PEX7, PGP, PHGDH, PLCD1, POLB, PPME1, PPP1R14C, PPP2R1B, PPP2R2A, PPP3CC, PRKAR1A, PSMA6, PSMB1, PSMB2, PSMB4, PSMB7, PSMC2, PSMC5, PSMD7, PSMD8, PSMG4, PTPRE, RAB10, RAB21, RAB25, RCC2, REX1BD, RHOV, RIOK3, RNF149, RNF180, RNF34, RPL8, RPLP0, RPLP2, RPS5, RPS9, S100A2, SACK1H, SAT1, SDAD1, SDR16C5, SELENBP1, SERBP1, SERINC2, SERPINB5, SFN, SIRT7, SLC25A5, SLC35B1, SLC35G1, SLC3A2, SLC44A1, SLTM, SMARCA4, SMYD2, SNRNP25, SPINT1, SPPL3, SRPK1, STARD10, STK17A, SUCLA2, SULT2B1, SUZ12, TARS1, TGS1, TIPE3, TKT, TMBIM6, TNNI3, TOB1, TPMT, TRIM29, TSPO, TTC38, TTLL7, TUBA4A, TUBB2A, TXN, TXNL1, UBFD1, UBXN1, UCHL3, UFD1, UQCRQ, USP16, VARS1, VSIG8, WLS, YBX3, ZNF205, ZNF750, ZPR1
Column: mmc1.xlsx-Sheet_4-Sheet_4_Cluster_3-specifc_DEGs
Caption: Supplementary Table S1All cluster-specific DEGs

Genes (285): ABCC9, ABHD14A, ABI3BP, ACTA2, ACVR1, ADAMTS2, ADAMTSL1, ADAMTSL3, ADAMTSL4, AEBP1, AKAP12, AMOTL2, ANGPTL1, APLP2, APOE, ARHGAP20, ARHGAP28, ARHGEF25, ARRDC4, ASB9, ASIP, ASPH, ASPN, BET1, BGN, BIN1, C1QTNF2, C1R, C1S, CA11, CADM3, CALR, CAPN6, CAVIN1, CCDC80, CDC42EP5, CDKN1C, CDO1, CDON, CELF2, CEP170, CFL2, CILP, CLEC3B, CMBL, COL11A1, COL12A1, COL14A1, COL16A1, COL1A1, COL1A2, COL24A1, COL5A2, COLGALT1, COPG1, COPZ2, CPXM1, CPZ, CRABP1, CRABP2, CRISPLD1, CST3, CXCL12, CYTL1, DAB2, DBN1, DCLK1, DCN, DDAH2, DDOST, DES, DHRS3, DISP1, DKK2, DLC1, DLK1, DPYSL3, ECM2, ECRG4, EDNRA, EFEMP2, EMP3, EMX2, EPB41L2, EXT1, FAM114A1, FAM20C, FAP, FBLN1, FBLN7, FBN2, FGFR1, FIBIN, FILIP1, FKBP11, FKBP7, FMOD, FNDC3B, FOS, FSTL1, FUCA1, GALNT17, GAS2, GAS6, GDF10, GINM1, GLB1, GLCE, GOLIM4, GPC3, GPX8, GSN, GSTA4, GXYLT1, HNMT, IFNGR2, IGF1, IGF2, IGFBP6, IKBIP, INKA1, ITGAV, ITGB1, ITIH5, JAM3, JDP2, KLF2, KLF4, LAMA4, LAMB1, LAMB2, LGALS1, LGR5, LIMA1, LIMCH1, LMAN1, LMCD1, LMF2, LOX, LRRC17, LSAMP, LUM, LVRN, LYPD1, MAGED2, MAP1A, MAP1B, MARCKS, MCFD2, MDFI, MEOX2, MEX3B, MFAP5, MID1, MKX, MMP2, MMP23B, MRPL17, MYH10, NCAM1, NCKAP5, NENF, NES, NEXN, NFATC4, NFIC, NFIX, NIBAN1, NKD2, NOVA1, NPDC1, NRK, NUCB2, NUDT22, OGN, OLFML1, OLFML2B, OLFML3, OTOR, P4HA2, PAPSS1, PARD3B, PCOLCE, PCSK1N, PCSK5, PDGFRA, PDGFRL, PDIA3, PDLIM7, PENK, PID1, PKD2, PLAC9, PLK2, PLOD3, PLPPR5, PMP22, POFUT2, POGLUT2, POSTN, PPIB, PRDX4, PROS1, PRRX1, PTN, PTPRD, PXDC1, PXDN, QPCT, RABAC1, RARRES2, RASSF8, RBP1, RBPJ, RCN2, RDX, RGS4, RHEB, RNF130, RRBP1, S100A10, S100A13, SCG3, SCPEP1, SDC2, SDF4, SEC61G, SEC62, SELENOM, SEMA3C, SERPINF1, SERPINH1, SFRP1, SFRP2, SGCE, SH3BGRL, SH3GL3, SLC22A17, SLC39A7, SLC40A1, SLC7A10, SMARCA1, SMARCA2, SMARCD3, SMOC2, SNTB2, SORT1, SPARC, SPATS2L, SPON2, SPTBN1, SSC5D, SSR3, STT3A, TBX15, TBX3, TCF7L2, TENM3, TENT5A, TFPI2, TGFB2, TGFB3, TGFBI, TGFBR3, THBS1, THBS2, THBS4, TIMP1, TIMP2, TLN2, TMED4, TMEM26, TNC, TNFAIP6, TNMD, TPST1, TSPAN6, TSPAN7, TSPAN9, TTYH2, TTYH3, VCAN, YIF1A, ZEB1, ZFHX4
Column: mmc1.xlsx-Sheet_5-Sheet_5_Cluster_4-specifc_DEGS
Caption: Supplementary Table S1All cluster-specific DEGs

Genes (171): ACSL3, ADK, AHCY, ALDH18A1, ALDH1A3, APCDD1L, ARL4A, ASPSCR1, ASS1, ATP5MC3, B9D1, BAG3, BAMBI, BNC1, BZW1, CADM1, CAPG, CD2AP, CDC34, CDKN1A, CDV3, CKB, CMTM8, CNDP2, CRYM, CSAD, CSNK1G2, CTSV, CYP51A1, DKC1, DLX2, DLX4, DOCK8, EFNB1, EIF2S1, EIF2S3B, EIF4A1, ELOVL6, EMP1, ETFB, FADS1, FBL, FDPS, FERMT1, FKBP4, FMO2, GAMT, GCAT, GGH, GJA1, GPAT2, GPNMB, GSPT1, H2AJ, HDAC1, HEBP2, HOXC13, HSDL2, HSP90AA1, HSP90AB1, HSPA5, HSPA6, HSPB1, HSPD1, HSPH1, ID1, ID3, IDI1, IGSF8, IQGAP2, JAG1, JAG2, KITLG, KRT19, KRT23, KRTCAP3, KTN1, LGALS3, LHX2, MAP7, MBD2, MCM5, MGST1, MIF, MMP1, MREG, MRPL11, MRPL41, MSX1, MT2A, MT3, MT4, MVK, MYCN, NAA10, NDUFB10, NDUFV1, NIFK, NME1, NME2, NOP56, NPTX2, OAZ1, PADI3, PAPSS1, PAWR, PCSK1, PDGFA, PEX7, PGP, PHGDH, PPA2, PRDM1, PRDX5, PRKAR1A, PROM2, PRPH, PRR5L, PSMB2, PSMD8, PSMG4, PTPRE, RAB20, RAB21, RBBP8, REX1BD, RNASEH2C, RNF149, RPL18, RPL8, RPLP0, RPS5, RPS9, RUVBL1, S100A2, S100A8, SAT1, SCARB1, SCPEP1, SDF2L1, SERINC2, SERPINB13, SLC25A5, SLC30A1, SLC39A10, SLC3A2, SLC44A1, SLC7A1, SMARCC1, SNRNP25, SNRPB, SRPK1, STARD10, SYTL1, TET2, TKT, TMBIM6, TMEM205, TMOD3, TNNI3, TOMM70, TRAPPC5, TXNDC17, UCHL3, VAV3, VDAC1, VSIG8, WIF1, WNT10A, YBX3, ZNRF3
Column: mmc1.xlsx-Sheet_6-Sheet_6_Cluster_5-specifc_DEGs
Caption: Supplementary Table S1All cluster-specific DEGs

Genes (128): ADAM22, ADAMTS1, ADAMTS4, ADGRL2, AKR1B1, APCDD1, APLP2, APOE, ARHGEF25, ASPH, BCL11B, BCL3, BEND5, BTG2, C12orf57, C1QTNF2, C1QTNF7, CACHD1, CAMK1, CAMK2N1, CCDC88A, CCN1, CCND1, CDC42EP5, CDKN1C, CEBPD, CELF2, CHCHD10, CHN1, CNRIP1, COL16A1, CORO1A, CPXM2, CRABP1, CXCL14, DERL3, DES, DKK1, DLC1, DUSP1, EEF1B2, EIF3E, EIF3H, EMP3, ENPP2, ERRFI1, F13A1, FBLN1, FOS, GPR153, HOXB2, HS3ST6, IGFBP3, IGFBP5, IMPDH2, INKA1, IRX1, IRX2, IRX3, IRX5, ISM1, ITGB5, JUN, LIX1, LRRC17, LSAMP, LUM, MAGED2, MAPK3, MEF2C, MYC, NCAM1, NDUFA13, NES, NICOL1, NKD1, NKD2, NSMCE1, OLFML3, OTOR, PCDH18, PDLIM4, PDZRN3, PGRMC1, PITX2, PLAC9, PRDX4, PTH1R, RACK1, RARRES2, RBFOX2, ROBO2, RPL10A, RPL22, RPL26, RPL37, RPS15A, RPS16, RPS18, RPS20, RPSA, RSPO3, RUNX3, RXRG, SDC2, SEMA3D, SLC25A3, SMARCA1, SNAI2, SNCA, SNRPD3, TASP1, TCF12, TCF4, THBS1, TLE5, TMEM132C, TRIM28, TRIP6, TSPAN15, TTYH3, TUSC3, VSTM2L, YWHAH, ZEB2, ZNF277, ZNF536, ZNF608
Column: mmc1.xlsx-Sheet_7-Sheet_7_Cluster_6-specifc_DEGs
Caption: Supplementary Table S1All cluster-specific DEGs

Genes (407): AAAS, ADAMTS1, ADD3, ADGRL2, AKAP12, AKR1B1, ANLN, ANPEP, APCDD1, APEX2, APOE, ARHGAP28, ASB9, ASPH, ASPM, ATAD2, ATAD5, ATP2B1, AURKA, AURKB, BARD1, BASP1, BAZ1A, BCAP29, BCL11B, BCL7C, BEND5, BLM, BTG3, BUB1, BUB1B, BUD23, C1QTNF2, CALM2, CAMK1, CAMK2N1, CAPN2, CCDC34, CCDC88A, CCN1, CCNB2, CDC42EP3, CDC42EP5, CDC45, CDCA2, CDCA3, CDCA8, CDH6, CDK1, CDK5RAP2, CDKN3, CDO1, CELF2, CENPC, CENPE, CENPF, CENPH, CENPK, CENPN, CENPT, CENPW, CEP170, CEP20, CEP295, CEP44, CEP70, CETN3, CFL2, CHCHD10, CHEK2, CHN1, CIB2, CIP2A, CKAP2, CKAP2L, CKAP5, CKS2, CLSPN, CNIH4, CNTLN, CNTRL, COL16A1, COL1A1, COLGALT1, CORO1A, CPAP, CPXM1, CPXM2, CRABP1, CRISPLD1, CSE1L, CUEDC2, CWC15, DBF4, DBN1, DCK, DCN, DDAH1, DDAH2, DDX31, DEK, DEPDC1, DEPDC1B, DERL2, DES, DGCR8, DHDDS, DIAPH3, DKK1, DLC1, DLGAP5, DNAJB5, DNMT1, DNPH1, DOK5, DTYMK, DYNC2I2, E2F8, ECT2, EIF1AX, EMP3, EMX2, ENY2, EPB41L3, ESCO2, EVL, EZH2, FBLN1, FBXO5, FERMT2, FKBP7, FN3KRP, FUS, FZR1, GALK1, GDF10, GLB1, GPAA1, GPC4, GRK6, GYPC, H1-1, H1-2, H1-5, H2AC20, H2AZ1, H2AZ2, HELLS, HJURP, HMMR, HNRNPA2B1, HOXB2, HPF1, HS3ST6, HSP90AA1, HSPA8, HYI, IFI6, IFT27, IGFLR1, INCENP, IRF3, IRX1, IRX3, IRX5, ITGB5, JAM3, KIF11, KIF14, KIF15, KIF18A, KIF20A, KIF20B, KIF22, KIF23, KIF2C, KIF4A, KIF5B, KIFC1, KNL1, LBR, LGALS1, LIG1, LMAN1, LMF2, LMNA, LMNB1, LRRC17, LSAMP, LSM3, LUM, LXN, MAGED2, MANF, MAP1B, MAPRE2, MARCKS, MAST2, MBOAT1, MCM10, MCM3, MCM5, MCM7, MDFI, MELK, MEX3D, MIF, MIS18BP1, MMP2, MND1, MRAS, MRGPRF, MRPS23, MTHFD1, MXRA5, MYH10, MYL6B, NASP, NCAM1, NCAPD2, NCAPD3, NCAPG, NCAPG2, NCAPH2, NCKAP5, NDC1, NDC80, NDE1, NDUFB3, NEIL3, NEK2, NELFE, NENF, NES, NFIC, NGLY1, NKD2, NOVA1, NSMCE2, NSMCE4A, NT5C, NUF2, NUMA1, NUP37, NUSAP1, OLFML3, PABIR2, PAFAH1B3, PARP1, PARPBP, PBX3, PCBD1, PCNA, PDCD5, PDZRN3, PENK, PHF1, PHIP, PIP4K2A, PITX2, PKDCC, PKMYT1, PLAC9, POFUT2, POLD1, POLE2, POLQ, POSTN, PPA2, PPIG, PPP1R15B, PPP2R5C, PRC1, PRDX4, PRR11, PRRX1, PSMA7, PSME2, PSRC1, PTBP1, PTH1R, PTN, PTOV1, PTPMT1, PTPRD, PXDN, RACGAP1, RAD21, RAD51AP1, RALA, RALY, RANBP1, RARRES2, RASSF8, RBFOX2, RBP1, RBPJ, RCAN2, RDX, REEP4, RFC3, RFC4, RHEB, RHNO1, RNASEH2B, RNASEH2C, ROBO2, RPS20, RRM1, RRM2, RUVBL2, S100A11, SACK1D, SAE1, SAFB, SDC2, SEPTIN10, SERPINH1, SF3B2, SFPQ, SGCE, SGO1, SGO2, SH3BGRL, SHCBP1, SIVA1, SLBP, SLC22A17, SLC29A1, SMARCA2, SMC1A, SMC2, SMC3, SMC4, SMC6, SNAI2, SNCA, SNRPA1, SNRPD3, SNRPN, SNTB2, SPARC, SPC24, SPC25, SPDL1, SPR, SRGAP1, SRI, SRSF4, SRSF7, SSR3, SSRP1, STK3, STX2, SUB1, SYNE2, TCF19, TCF4, TEX30, TFDP1, TGFBI, TIMP1, TMEFF1, TMEM132C, TMEM258, TMPO, TMUB1, TNC, TNFAIP6, TONSL, TOP2A, TPR, TPX2, TRIM28, TRIM59, TRIP13, TROAP, TSPAN11, TSPAN7, TTK, TUBA1A, TUBA1B, TUBB, TUBB2A, TUBB2B, TUBB4B, TUBB6, TUSC3, U2AF1, UBE2S, UBE2T, UBL4A, UCHL1, UHRF1, UQCC2, USP1, VCAN, VEZF1, VIM, WRNIP1, XRCC1, YIF1B, YWHAH, ZMYM1, ZNF536, ZW10, ZWILCH
Column: mmc1.xlsx-Sheet_8-Sheet_8_Cluster_7-specifc_DEGs
Caption: Supplementary Table S1All cluster-specific DEGs

Genes (258): ABI3BP, ACSL1, ACTB, ACTN1, ACVR1B, ADGRG1, ADK, AFDN, AHCY, AHNAK, AJUBA, AKAP9, ALCAM, ANKRD13A, ANXA3, AOPEP, APP, ARHGAP42, ARHGEF19, ARID5B, ARL4A, ATF3, ATP1A1, ATP1B1, B4GALT1, BARX2, BHLHE40, BNC1, BTG1, BTG2, BZW1, CA2, CADM1, CALD1, CAPG, CAST, CCN2, CCNI, CCNL1, CD109, CD44, CD9, CDH13, CDKN1B, CEBPD, CELSR2, CHD9, CLDN1, CLIP1, CLK1, COL14A1, COL17A1, CPNE3, CRYAB, CRYBG1, CSAD, CST3, CST6, CTNNA1, CTNNAL1, CTSV, CXCL14, DDR1, DHRS3, DNAJC1, DSC3, DSG1, DSP, DST, DUSP1, DUSP6, ECE1, EFNB2, EGFR, EGR1, ELOVL7, EMP1, ENAH, ENDOD1, EPCAM, ERRFI1, ETS2, EZR, F11R, FABP9, FAM162A, FERMT1, FHDC1, FILIP1L, FOS, FOSB, FOXO1, FST, FZD6, FZD7, GATA3, GATM, GJA1, GKAP1, GLTP, GLUL, GMDS, GNB1L, GPR87, GSN, GSTM3, H1-0, H1-3, H1-4, HEBP2, HSPB1, ID4, IER2, IGFBP7, IL20RB, INHBB, INSIG2, IQGAP1, IRF2BP2, IRX1, IRX2, IRX4, ISM1, ITGA6, ITM2B, ITPRID2, JAG2, JAK1, JMJD1C, JUN, JUNB, KCNK1, KIF21A, KLC3, KLF10, KLF13, KLF4, KLF6, KLK10, KLK12, KMT2E, KRT14, KRT15, KRT17, KRT19, KRT27, KRT5, KRT7, KRT8, KTN1, LARGE2, LGR5, LHX2, LMCD1, LMNA, LMO1, LRRC1, LUC7L3, LURAP1L, MACF1, MAT2A, MCL1, MGST1, MGST2, MLLT3, MPZL2, MYH9, MYL12A, NAALADL2, NAV2, NCK2, NDRG2, NET1, NFIB, NFIX, NR4A2, OCIAD2, OXR1, PALMD, PATJ, PAWR, PDGFA, PDK4, PDLIM5, PDZK1IP1, PGLYRP1, PHF3, PIK3C2G, PIK3R1, PIM3, PLAU, PLBD1, PLS3, PNRC1, PPFIBP2, PPP1R14C, PRRG4, RAI14, RASSF9, RBBP8, REEP3, REEP4, REEP5, RHOV, RNF19A, RNH1, RNPEP, RTN4, S100A11, S100A13, S100A2, SBSN, SDC2, SDC4, SDR16C5, SEMA3E, SERINC2, SERPINB5, SERTAD4, SFRP1, SGK1, SIPA1L1, SLC16A11, SLC39A6, SOSTDC1, SOX9, SPINK5, SPINT2, SPP1, SYNE2, TACC2, TFAP2A, TFAP2B, TFDP2, TGFB2, TGIF1, THBS1, THEM5, TIAM1, TIPARP, TM4SF1, TM9SF3, TMBIM6, TMEM238, TNNI3, TOB1, TPM1, TRIB1, TXNIP, USP28, VDR, VEGFA, VPS36, YBX3, YWHAZ, ZFC3H1, ZFP36L1, ZNF395
Column: mmc1.xlsx-Sheet_9-Sheet_9_Cluster_8-specifc_DEGs
Caption: Supplementary Table S1All cluster-specific DEGs

Genes (169): AASDHPPT, ACTN4, AHCY, ANAPC2, ANXA1, AOPEP, ARAP2, AREG, ATP5F1B, ATP5IF1, BTG1, BZW1, C21orf91, CALML5, CCT2, CD82, CD9, CDC34, CDV3, CHP2, CKB, CLDN1, CNDP2, CSRP2, CUX1, DAPL1, DBI, DNASE1L3, DSC1, DSG1, DSP, EGLN3, EIF2S1, EIF2S3B, EIF4A1, EIF5, ELOVL6, EPRS1, ESRP1, EVPL, EZR, FABP9, FASN, FBL, FBP2, FDPS, FGF2, FIBP, FZD10, GAN, GATA3, GDPD3, GJA1, GLTP, GMPPA, GPR37, GSDMA, H2AJ, HACD3, HEBP2, HPRT1, HSD17B10, HSD17B14, HSDL2, HSP90AB1, HSPA14, HSPA6, HSPB1, HTATIP2, ID3, IDI1, IGSF8, INSIG1, ITM2B, KCNK7, KIF21A, KLC3, KLK10, KLK12, KRT25, KRT27, KRT28, KRT71, KRT73, KTN1, LARP1B, LBR, LPAR6, LRAT, MAB21L4, MACROD1, MDH2, METRNL, MPZL2, MRPL19, MRPL41, MTCH2, MVK, MYC, MYO18A, NAA10, NAPRT, NIFK, NME1, NME2, NOLC1, NOP56, OAZ1, PADI3, PCDH7, PDZK1IP1, PEX7, PLA2G4A, PLBD1, PLCD1, PLXNA2, PMP2, POLB, PPA1, PPFIBP1, PRKAG2, PROM2, PSMA4, PSMB2, PSMB3, PSMC5, PTPN11, RAB25, RAC1, RAI14, RCC2, RDH12, RHOV, RPL8, RPLP0, RPLP2, RPS5, RPS9, S100A1, SACK1B, SAT1, SBSN, SCP2, SDR16C5, SEPTIN4, SERBP1, SERPINB5, SLC25A5, SLC30A1, SLC39A8, SLC41A2, SLTM, SMARCA4, SNX2, SPINK5, STK17A, SULT2B1, TFAP2A, THUMPD3, TM4SF1, TMBIM6, TNNI3, TPMT, TTLL2, TUBA4A, UBXN1, UCHL3, VDAC1, ZNF750
Column: mmc1.xlsx-Sheet_10-Sheet_10_Cluster_9-specifc_DEGs
Caption: Supplementary Table S1All cluster-specific DEGs

Genes (484): ABCG2, ACSL4, ACSL5, ACTB, ACTG1, ADAM10, ADAMTS1, ADAMTS4, ADGRL2, ADGRL4, ADIRF, ADORA2A, AFDN, AGRN, ALAS1, ALPL, ANXA3, APLP2, APOLD1, APP, ARHGAP18, ARHGAP29, ARHGDIB, ARHGEF1, ARHGEF12, ARHGEF28, ARID4B, ARL4A, ARPC1B, ARRDC3, ASAP1, ASAP2, ATF4, ATP1A1, B4GALT5, BCAR1, BCL3, BCL6B, BHLHE40, BNIP2, BRD2, BTG1, BTG2, BZW1, C12orf57, C1QTNF5, C1orf115, CALCOCO2, CALCRL, CALR, CAPN2, CAPZA2, CARD19, CASP7, CAST, CAV1, CAV2, CAVIN1, CAVIN2, CAVIN3, CCDC28B, CCDC50, CCDC85B, CCM2L, CCNL1, CCS, CD200, CD2AP, CD36, CD40, CDH13, CDH5, CDH7, CDKN1A, CDKN1B, CDKN2AIP, CEP85L, CHD1, CHD7, CLDND1, CLEC3B, CLIC1, CLIC2, CLIC4, CLTB, CMTM8, CNN3, COL15A1, COL4A1, COL4A2, CORO1B, CORO1C, COTL1, CPEB4, CPNE2, CREG2, CRYBG3, CSGALNACT1, CSRP1, CSRP2, CTTNBP2NL, CXCR4, CYBA, CYFIP1, CYTH1, DAB2, DAPK3, DDIT3, DDX5, DEPP1, DHX36, DLC1, DLL1, DNAJC12, DNAJC3, DNASE2, DNM3, DOCK4, DUSP1, DUSP6, ECE1, ECM1, EDEM2, EEA1, EFNB2, EFR3A, EGFL7, EHD4, ELF2, ELK3, ELMO1, EMCN, EMP1, ENG, EOGT, EPAS1, ESAM, ESM1, ETS1, ETS2, F11R, F2R, FAM114A2, FAM13C, FAM167B, FAM171A1, FERMT2, FHL3, FILIP1, FLI1, FLT1, FLT4, FNBP1L, FNBP4, FOSB, FOXO1, FRMD4B, FZD6, GABARAPL2, GADD45B, GADD45G, GALNT18, GARRE1, GAS6, GDE1, GGT5, GLUL, GMFG, GNA11, GNB2, GNG11, GNG2, GPCPD1, GPX1, GRAMD1A, GYPC, HBEGF, HERPUD1, HES1, HHEX, HIPK3, HK1, HLX, HMOX1, HOOK3, HPCAL1, HSP90B1, HSPA8, HSPB1, HYCC1, ICA1, ID1, IER5L, IFI6, IFIH1, IFITM3, IFNGR1, IFNGR2, IFRD1, IGFBP6, IGFBP7, IL6ST, IQGAP1, IRF2, ITGA1, ITGA6, ITGB1, ITM2B, ITPR2, ITSN2, JAK1, JAM3, JCAD, JMJD1C, JUNB, KANK3, KDR, KIAA1671, KIFC3, KITLG, KLF10, KLF13, KLF2, KMT2E, LAMA4, LAMB1, LAMB2, LAMC1, LAPTM5, LAYN, LIFR, LIMCH1, LMCD1, LMNA, LMO2, LONRF1, LPAR6, LRP10, LTBR, LURAP1L, LUZP1, LXN, LY96, LYN, MACO1, MAGED2, MAN1A1, MANSC1, MAP1B, MAP2K1, MAP7D1, MAPK3, MCL1, MECOM, MEF2C, MEOX1, MEOX2, MGAT2, MIDN, MMRN1, MRAS, MRPL17, MRTFB, MSN, MTCH1, MTDH, MTPN, MTSS1, MX1, MYCT1, MYH9, MYL12A, MYL6B, MYO1B, MYO6, NCK2, NEDD9, NFE2L2, NFKBIA, NGDN, NMI, NPDC1, NQO2, NR2F2, NRP1, NRP2, NSD3, NUDT14, NUFIP2, OAS1, OPTN, OSTF1, PAK2, PALD1, PALMD, PAM, PAPSS1, PDCL, PDLIM5, PEAK1, PECAM1, PELO, PFKL, PGRMC1, PHACTR2, PHLDB2, PIEZO1, PIM3, PKN1, PKP4, PLA2G7, PLAU, PLCB1, PLCB4, PLEKHO1, PLGRKT, PLK2, PLOD3, PLS3, PLSCR1, PLVAP, PPFIBP1, PPP1R13B, PPP1R16B, PPP2R5A, PRCP, PRDM1, PREX2, PRKACB, PSMB10, PSMB8, PSMB9, PSME2, PTGR3, PTPRB, PTPRE, PTPRG, PXDC1, PXDN, QKI, RAB14, RABAC1, RALB, RAMP2, RAP1B, RAPGEF2, RAPGEF4, RARRES1, RASAL2, RASIP1, RBBP6, RBM18, RBMS2, RDX, REEP3, REL, RESF1, RIPK1, RND1, RNF130, ROBO4, ROCK1, ROCK2, RPS6KA2, RPS6KA3, RRAS, RRBP1, RYBP, S100A13, S100A4, SARAF, SAT1, SCARB1, SCPEP1, SDF4, SEC14L1, SEC62, SEMA4C, SEMA6B, SERINC3, SERPINB1, SERPINH1, SGCE, SGK1, SH2D3C, SH3BGRL, SH3GLB1, SHFL, SLC12A2, SLC12A7, SLC29A1, SLC2A3, SLC39A8, SLC43A3, SLC44A2, SLC4A1AP, SLC9A1, SLK, SMAD1, SMAD7, SNAPC1, SNRK, SNTB2, SNX3, SNX9, SOX18, SP110, SPAG9, SPARCL1, SPTBN1, SPTLC2, SRI, SSR3, ST3GAL1, ST6GALNAC4, STC1, STC2, SULT1B1, SWAP70, TACC1, TAMALIN, TANC1, TBC1D9, TBX3, TCF4, TCN2, TES, TEX264, TFPI, TFPI2, TGFB1, TGIF1, THSD1, THSD7A, TIPARP, TJP1, TLN1, TM4SF1, TM4SF18, TMBIM6, TMEM14A, TMEM47, TMEM59, TMOD3, TNS2, TOP1, TOPORS, TOX4, TP53BP2, TPM3, TRAF6, TRIB2, TRIM24, TSC22D1, TSPAN12, TSPAN18, TSPAN5, TSPAN6, TXNDC12, UACA, UBC, UBL3, UFD1, UPP1, USHBP1, USP12, UTRN, VAMP5, VAV3, VIM, VWA5A, VWF, WARS1, WDR1, WWC2, WWC3, WWTR1, YWHAB, YWHAH, ZEB1, ZFAND5, ZNF326, ZNF521, ZPR1
Column: mmc1.xlsx-Sheet_11-Sheet_11_Cluster_10-specifc_DEGs
Caption: Supplementary Table S1All cluster-specific DEGs

Genes (190): ACP5, ACSL1, ACTB, ACTG1, AFDN, AHNAK, AHSG, ALCAM, ANAPC2, ANXA1, ARAP2, AREG, ATF3, ATP1B1, B4GALT1, BARX2, BBOX1, BHLHE40, BTG1, BTG2, CALCOCO2, CALM2, CALML5, CAST, CD44, CD82, CD9, CDKN1A, CEBPD, CLCA2, CLDN1, CLDN4, CLDND1, CLIP1, CPNE3, CSRP2, CTNNA1, CYBA, CYP51A1, DAAM1, DSC1, DSC3, DSG1, DSP, DST, DUSP1, ECHDC1, EFNB2, EHF, EIF1, EIF4A2, ELOVL7, EMP1, ENDOD1, EPCAM, ERGIC2, ESRP1, ETS2, EZR, FAM162A, FOS, FOSB, FZD6, GADD45B, GATA3, GLTP, GPR87, GSN, HEBP2, HES1, HSPB1, HTATIP2, ID4, IER3, IL20RB, IQGAP1, IRF2BP2, IRX2, ISYNA1, ITM2B, ITPRID2, JUN, KDM1A, KIF2A, KLC3, KLF3, KLF4, KLF5, KLK10, KLK12, KRT1, KRT10, KRT14, KRT15, KRT17, KRT4, KRT5, KRT7, KRT80, KRTDAP, LGALS3, LMNA, LRRC1, LYPD2, MACROD1, MCL1, MEF2A, METRNL, MGST1, MGST2, MYO1B, NAALADL2, NDRG2, NPNT, NR4A2, OSBPL8, OSER1, OXR1, PABPC1, PALMD, PCYOX1, PDLIM4, PDLIM5, PDZK1IP1, PERP, PIBF1, PIM3, PLBD1, PLEKHA5, PLS3, PNRC1, PPP1R14C, PRRG4, PTGR1, PTPN13, RAB11FIP1, RAB25, RALBP1, RASSF9, RBP2, RGMB, RHOV, RIOK3, RND3, RNF149, RPL17-C18orf32, RTN4, S100A11, SACK1B, SBSN, SCP2, SDC4, SDR16C5, SEMA3E, SERPINA12, SERPINB10, SERPINB5, SFN, SGK1, SLC12A2, SLC16A11, SOSTDC1, SOX9, SPINK5, SULT2B1, SYNE2, TFAP2A, TFAP2B, TGFB2, THEM5, TIAM1, TIPARP, TLE3, TM4SF1, TMEM238, TMEM43, TPM1, TRIB1, TSPO, TUT4, TXNIP, UBB, UBC, USP12, UTRN, YBX3, ZFAND5, ZFP36L1, ZNF395, ZNF750
Column: mmc1.xlsx-Sheet_12-Sheet_12_Cluster_11-specifc_DEGs
Caption: Supplementary Table S1All cluster-specific DEGs

Genes (408): ACAP2, ACBD3, ACTA2, ADAMTS4, ADD1, AEBP1, AFF4, AHNAK, ALDH1A3, ALPL, ANKRD50, APC, APCDD1, APLP1, APLP2, APOD, APP, ARB2A, ARID5B, ARL4A, ARRDC3, ASAP1, ASH1L, ASIP, ASPH, ATF7IP, ATRX, BAMBI, BGN, BIN1, BMP3, BMP7, BPTF, BRD2, BTG1, C12orf57, C1QTNF5, C1QTNF7, C1R, C1S, CACNA2D1, CALR, CAMK2N1, CAPN6, CAPRIN1, CBR3, CCDC50, CCDC88A, CCN1, CCNG2, CCNL1, CCPG1, CCSER2, CDC42BPA, CDC5L, CDH11, CDKN1C, CEP170, CHL1, CLEC11A, CLEC3B, CLINT1, CLK1, CLK4, CMBL, CNKSR3, CNN3, CNTLN, COL13A1, COL15A1, COL1A1, COL1A2, COL4A1, COL4A2, COL6A2, COL6A3, COP1, COPS2, CPNE3, CRABP2, CRISPLD2, CSRP1, CST3, CTNNA1, CTSV, CXCL12, CXCL14, CXCR4, CYBA, CYP26B1, CYP4V2, DAAM1, DDIT3, DDX17, DEPP1, DHRS3, DHX36, DLG5, DNAJC8, DOCK7, DOCK9, DPEP1, DPYSL3, DTWD1, ECI2, ECM2, EDN3, EDNRA, EFEMP2, EFHD1, EFNB1, EGR1, EIF4A2, ELF2, EMC2, ENPEP, ENPP2, EPB41L2, EPC1, EVI5, F2R, FAM114A1, FAM241B, FAT1, FBLN1, FBN2, FBXO11, FCHO2, FERMT2, FEZ2, FGF7, FGFR1, FILIP1L, FN1, FNBP1L, FNBP4, FNDC3B, FOS, FOSB, FREM1, FST, FSTL1, FTH1, FUCA1, FXR1, FZD10, GADD45B, GADD45G, GAL, GAP43, GEM, GFRA2, GGT5, GINM1, GLG1, GPM6B, GPR153, HAPLN3, HBP1, HDGFL3, HERPUD1, HEY2, HHIP, HOXB2, HP1BP3, HS3ST3B1, HS3ST6, HSF2, HSP90B1, HSPA5, ID1, ID3, IER3, IER5L, IFI30, IFI6, IFT74, IGF1, IGF2, IGFBP2, IGFBP5, IGFBP6, IKBIP, IL6ST, INHBA, INSIG2, IRF2BP2, ITFG1, ITGA8, ITGB1, ITPR2, JAG1, JAK1, JMJD1C, JUN, JUNB, KAT6B, KHDRBS1, KLF2, KLF4, KMT5B, LAMA2, LAMB1, LAMB2, LAMP2, LAPTM4A, LEO1, LGALS1, LIMA1, LIMCH1, LMAN1, LMNA, LRRC17, LRRCC1, LRRFIP2, LTBP1, LUC7L3, MAGT1, MAP1A, MCL1, MDFI, MEF2A, MFGE8, MPZL1, MSN, MTPN, MYLK, MYO10, MYO1B, MYSM1, NCAM1, NCOA3, NF1, NFATC4, NFIX, NFKBIA, NICOL1, NKD1, NKD2, NPDC1, NR2F2, NR3C1, NR4A2, NRG2, NRP2, NRXN2, NSD3, NSMCE1, OCIAD1, OLFML3, PAK2, PAPPA2, PCDHGC4, PCM1, PCOLCE, PCOLCE2, PCSK5, PDE4D, PDGFRA, PDGFRL, PDIA3, PDIA6, PDLIM4, PDS5B, PGRMC1, PHF3, PIGK, PIK3R1, PITX2, PMEPA1, PMP22, PNISR, PNN, PNRC1, PPIL4, PPP1R12A, PRDM1, PREX2, PRICKLE1, PRKAR2B, PRPF39, PRPF6, PRRX1, PTCH1, PTH1R, PTHLH, PTTG1IP, PURA, PXDC1, QKI, QPCT, RABAC1, RARG, RARRES2, RDX, REEP3, REV3L, RFTN2, RGS10, RGS12, RIMKLB, RNF144A, RNF168, RNPC3, ROBO2, RORA, RRBP1, RSF1, RSPO2, RSPO3, RUNX2, RUNX3, RYBP, SARAF, SAT1, SCPEP1, SCUBE3, SDC2, SDF4, SEC62, SEC63, SELENOM, SEPTIN11, SEPTIN7, SERINC1, SERPINB1, SERPINH1, SF3B1, SFRP1, SFRP2, SH2B2, SH3BGRL, SHOX2, SHPRH, SIPA1L1, SMARCA1, SMOC1, SNAI1, SNW1, SON, SOSTDC1, SOX18, SOX2, SP3, SPAG9, SPARCL1, SPATS2L, SPON1, SPON2, SPPL2A, SPR, SRFBP1, SRPRA, SSR3, SYAP1, SYNE1, TAMALIN, TBX15, TENM3, TET1, TFPI2, TIMP1, TIMP2, TLN1, TLN2, TM9SF2, TM9SF3, TMED10, TMEM132C, TMEM47, TMEM59, TMTC3, TOP2B, TOPORS, TPM2, TRAFD1, TRIB2, TRIP11, TRPS1, TSC22D1, TSPAN18, TTC21B, TUSC3, TUT4, TXNIP, UBTF, UCHL1, UPF1, USP34, VCAN, VEGFA, VSTM2L, WIF1, WLS, WNT5A, WWC2, YTHDC1, ZEB2, ZFAND5, ZFP36L1, ZFYVE16, ZMIZ1, ZNF148, ZNF292, ZNF608, ZNF644, ZNF704, ZRANB1
Column: mmc1.xlsx-Sheet_13-Sheet_13_Cluster_12-specifc_DEGs
Caption: Supplementary Table S1All cluster-specific DEGs

Genes (266): ABCC9, ABHD11, ACTA2, ACTG2, ADAMTS16, ADAMTS4, ADAMTS7, ADIRF, AGRN, AKAP12, AKAP13, ANXA3, APOE, ARHGAP29, ARHGAP42, ARHGAP6, ARHGEF25, ARPC1B, ASPN, ATAD2, AVPR1A, AXL, BCAS4, BCL7C, BGN, BIN1, C1QTNF5, C1QTNF7, CALD1, CALM2, CAMK1, CAV1, CAV2, CAVIN1, CAVIN3, CDC42EP5, CFL2, CHD4, CKAP2, CLEC3B, CLIC1, CMBL, CNMD, CNRIP1, COBLL1, COL4A1, COL4A2, COL5A3, COL6A2, CORO1B, CRISPLD2, CSRP1, CXCR4, CXXC5, CYBA, DAPK3, DES, DLC1, DNMT1, DRAP1, EBF2, ECM2, EDNRA, EFEMP2, EMC7, EMP3, EPB41L2, ESAM, ETS1, EVA1B, F2R, FAM114A1, FERMT2, FEZ1, FHL3, FILIP1, FILIP1L, FLNA, FTH1, GADD45B, GADD45G, GAL, GBP5, GFRA2, GJC1, GNG2, GPC4, GPX1, GUCY1A1, GYPC, H2AZ1, H2AZ2, HEY1, HIGD1B, ID4, IER5L, IFI6, IFNGR2, IGF2, IGFBP2, IGFBP5, IGFBP6, IGFBP7, IL6ST, INKA1, INPP4B, ISYNA1, ITGA1, ITGA4, ITGA7, ITGAV, ITGB1, ITIH5, ITM2B, JAK1, KCNJ8, KLF13, KLF2, LAMA4, LAMB1, LAMB2, LAMC1, LAPTM4A, LGALS1, LINGO1, LMNB1, LTBR, LUM, LURAP1L, MAGED2, MAP1LC3A, MARCKS, MEF2C, MEOX2, MFGE8, MRTFB, MSN, MTCH1, MYC, MYH11, MYL6B, MYLK, MYO1B, NAB1, NASP, NDST3, NENF, NES, NFE2L2, NOTCH3, NR2F2, NR4A2, NRP1, NT5DC2, OGN, OLFML1, OLFML2A, OLFML3, PACSIN3, PAPSS1, PARP1, PCDH18, PCOLCE, PDE5A, PDGFA, PDLIM7, PEAK1, PELO, PFKP, PGRMC1, PKDCC, PLEKHA5, PLS3, PMEPA1, PMP22, POLD2, PPP1R12A, PPP1R14A, PRDX4, PRKACB, PRKAR2B, PRKRA, PROS1, PRRX1, PRXL2B, PTK2, PTN, PXDN, QPCT, RABAC1, RARRES2, RASL11A, RASL12, RBM3, RCAN2, RDX, RFTN1, RGS16, ROCK1, ROCK2, RORA, RRAS, S100A11, S100A4, SDC2, SELENOM, SEPTIN11, SEPTIN4, SEPTIN7, SEPTIN9, SERPINH1, SGCE, SH2D3C, SH3BGRL, SH3GL3, SHOX2, SIVA1, SLC12A2, SLC25A4, SLC29A1, SLC2A3, SLC44A2, SMARCD3, SMC2, SMC3, SMC4, SNAI2, SPARC, SPATA6, SPATS2L, SPC24, SPP1, SPTBN1, SRI, STARD13, SYDE1, SYTL2, TBX18, TBX2, TCN2, TFPI2, TIMP1, TLN1, TMEFF2, TNFRSF21, TNFRSF6B, TNS2, TPM1, TPM2, TPX2, TRIB2, TRPV2, TUBA1B, TUBB2B, UACA, UBA2, UBL3, UCHL1, UTRN, VCL, WRNIP1, YWHAB, YWHAH, ZEB2, ZFHX3, ZFHX4
Column: mmc1.xlsx-Sheet_14-Sheet_14_Cluster_13-specifc_DEGs
Caption: Supplementary Table S1All cluster-specific DEGs

Genes (269): ACOT7, ACP5, ACSF2, ACSL4, ACTB, ADIPOR2, AHNAK, AIF1, AKAP13, ANXA1, AP2A2, APBB1IP, APRT, ARHGAP17, ARHGAP18, ARHGDIB, ARID3A, ARPC1B, ATP2A3, ATP6V1B2, ATP6V1G1, BGN, BHLHE40, BTK, C1QA, C1QB, C3, C5AR1, CAB39, CALM3, CAPG, CAT, CCDC88A, CCPG1, CD163, CD44, CDKN1A, CDO1, CELF2, CEP170, CFP, CHI3L1, CHPT1, CIB1, CLEC3B, CLIC1, CMAS, CMTM7, CNDP2, CNRIP1, COLGALT1, CORO1A, COTL1, CPA3, CSK, CST3, CTSS, CXCL8, CYBA, CYTH1, CYTIP, DAB2, DCAF11, DENND5A, DHRS9, DOCK8, DPP7, DUSP6, EFR3A, EMILIN2, EMP3, ENDOD1, EPS15, EPSTI1, ETS2, F13A1, FAM20C, FAM78A, FCER1A, FGR, FLI1, FOSB, FRZB, FTH1, GABARAPL2, GADD45A, GADD45B, GALNT7, GAS7, GATA2, GCSAML, GLIPR1, GMFG, GMIP, GNG2, GNPTAB, GPX1, GRN, GSDMD, GYPC, H1-2, HERPUD1, HIPK3, HK1, HLA-DRA, HLA-DRB3, HMOX1, IFI30, IFI6, IFNGR1, IFNGR2, IGFLR1, IL10RA, IL17RB, IL33R, INPP5D, IQGAP1, IRF2BP2, ITGB7, ITM2B, ITPR2, ITPRID2, ITSN2, JAK1, JMJD1C, KHSRP, KIT, KLF2, KRCC1, LAPTM5, LBR, LCP1, LENG8, LGALS1, LGMN, LMNA, LMO2, LTC4S, LY86, LY96, LYN, MACF1, MAN1A1, MAN2B1, MAPT, MCL1, MRC1, MSN, MTPN, MVP, MYH9, MYL6B, MYO5A, MYO9B, NAAA, NCF4, NCKAP1L, NDUFA13, NFKBIA, NIBAN1, NMI, NQO2, NR4A2, NRP1, NUDT14, OAZ1, OCIAD2, OSBPL8, OSTF1, PABPC1, PAK2, PARP1, PARVG, PCMT1, PDS5A, PFKP, PIK3CG, PIP4K2A, PKM, PKN1, PLA2G7, PLEKHB2, PLGRKT, PPP1R12A, PRKACB, PSMB10, PSMB8, PSMB9, PSME1, PSME2, PSTPIP1, PTGS1, PTPN18, PTPN6, PTPRC, PVRIG, PYCARD, RAB31, RAC1, RCSD1, REEP5, REL, RFTN1, RGS1, RGS10, RNF181, ROCK1, RSBN1, RUFY3, S100A10, SAMHD1, SAMSN1, SAT1, SCAF11, SCPEP1, SDF2L1, SEC61A1, SEPTIN9, SERPINB1, SGK1, SLC12A7, SLC2A3, SLC40A1, SLC45A3, SLC7A7, SNX10, SNX2, SNX3, SPCS3, SPP1, SRGN, ST14, STK4, STX7, SWAP70, SYK, TACC1, TANGO2, TAOK3, TCN2, TGFB1, TIPARP, TLE3, TLN1, TM6SF1, TMEM207, TPD52, TPM3, TPMT, TRAF3IP3, TRPV2, TSPAN17, TSPO, UBB, UBL3, UBN1, UQCC2, USP12, UXT, VAV1, VAV3, VPS13C, VWA5A, WAS, WDR1, YWHAB, ZDHHC20, ZFAND5, ZNF444
Column: mmc1.xlsx-Sheet_15-Sheet_15_Cluster_14-specifc_DEGs
Caption: Supplementary Table S1All cluster-specific DEGs

Paper: PMC8864196 (part 3 of 4)
